Source: Rummagene, which extracts columns of genes from supplementary tables. Genes are given as human symbols even where the study used another organism, and not in the table's order.

Genes (11): COX4I2, MT-CO1, MT-CO2, NDUFA13, NDUFB8, NDUFC1, NDUFS4, SDHA, SDHB, UQCRC1, UQCRC2
Column: ad-15-4-1784.nxml-Table_1-Subunit_name

Paper: PMC11272194
